Paper: PMC10346844
Source: Rummagene, which extracts columns of genes from supplementary tables. Genes are given as human symbols even where the study used another organism, and not in the table's order.

Column: fimmu-14-1213716.pdf-2-Unnamed_2
Genes (6): PDLIM7, ERBB2, FOLH1, CLDN6, CD274, ICAM1
